Paper: PMC4407272 (part 7 of 7)
Gene lists read by software from the paper's tables and supplementary files (Rummagene). Names were converted to human gene symbols, whatever the organism studied; row order is not kept.

Column: elife06857s004.xlsx-MAREs_AnnotGenes-List-Gene_Name
Genes (1167): ABCA10, ABCA8, ABCD3, ABHD12, ABHD12B, ABI1, ABL2, ABTB2, ACKR1, ACP7, ACTBL2, ACTN4, ACYP2, ADAM12, ADAM23, ADAM30, ADAMTS17, ADAMTS3, ADCY9, ADGRD1, ADGRF5, ADGRL3, ADI1, ADO, ADSL, AFF1, AGAP1, AGBL4, AGO4, AGPAT4, AGR3, AGTR1, AHR, AIF1L, AK2, AK5, AKAP6, AKAP7, AKNAD1, ALCAM, ALDH7A1, ALDH8A1, ALG14, AMN1, AMOTL1, ANAPC5, ANGPT2, ANGPTL7, ANKRD28, ANKRD46, ANKS1A, ANKS1B, ANP32B, ANTXR1, ANXA1, ANXA4, ANXA5, AOC1, AOPEP, AP1S3, APBB2, APH1B, APPBP2, APPL2, AQP11, ARFGAP3, ARHGAP18, ARHGAP31, ARHGAP35, ARHGAP42, ARHGEF11, ARHGEF26, ARHGEF7, ARID5B, ARK2N, ARL14EP, ARL4A, ARMC2, ARMC3, ARMC9, ARNT2, ARPC1B, ASAP1, ASAP2, ASB11, ASB9, ASH2L, ASPNAT, ATE1, ATF7IP, ATG13, ATG14, ATIC, ATL1, ATM, ATOX1, ATP1B3, ATP2A2, ATP5MC2, ATP6V0A4, ATP8B2, AVPR1A, AZIN1, B3GALT1, B3GALT2, B3GNT2, B4GALT5, BACH2, BASP1, BAZ1A, BBS5, BCAR3, BCAS1, BCKDHB, BCL2A1, BEND3, BFSP1, BICD1, BICRA, BMF, BMP2K, BNC2, BNIP3L, BPTF, BRCA1, BRD8, BSPRY, BTBD3, BTD, BTF3L4, C10orf90, C11orf96, C12orf42, C12orf76, C1orf116, C1orf198, C21orf91, C5orf15, C5orf22, C5orf46, C6orf118, C9orf85, CA14, CADM1, CADPS, CALD1, CALN1, CALU, CAMTA1, CAP1, CAPN3, CAPNS2, CASQ2, CAV1, CBLB, CBLN4, CBR4, CC2D2A, CCDC171, CCDC50, CCDC71L, CCDC83, CCNL1, CCR4, CCSER2, CD180, CD200, CD28, CD36, CD44, CD9, CDADC1, CDC42EP3, CDC7, CDH1, CDH11, CDH12, CDH19, CDH23, CDH5, CDK5R1, CDK5RAP2, CDK5RAP3, CDKAL1, CDRT4, CDYL, CEBPD, CELF2, CENPC, CEP135, CEP350, CEP68, CFAP20DC, CFAP410, CGGBP1, CGN, CHAC2, CHAF1B, CHCHD3, CHCT1, CHD6, CHGA, CHI3L2, CHST11, CHSY1, CHSY3, CIMIP1, CINP, CIT, CITED1, CLASP2, CLDN22, CLIP1, CLIP4, CLTRN, CLXN, CMC2, CNBD1, CNEP1R1, CNKSR3, COL12A1, COL28A1, COL4A1, COL6A3, COMMD9, COMT, COQ5, CORO1C, CPM, CPNE5, CPPED1, CPVL, CRISPLD1, CROCC, CRYGN, CSNK1G3, CSRP2, CSTPP1, CTBP2, CTH, CTHRC1, CTLA4, CTNNAL1, CTNNB1, CTNND1, CTTNBP2, CTXN3, CUBN, CXCL17, CXCL8, CYB561, CYP27A1, CYTH3, DAB2, DAG1, DAPK1, DAPL1, DCAF4L2, DCLK2, DCLRE1C, DCPS, DCT, DDX18, DDX4, DDX6, DGLUCY, DHX29, DIPK1A, DISC1, DISP1, DKK3, DLC1, DLGAP1, DNAAF9, DNAJA4, DNAJB1, DNAJB6, DNAJC19, DOCK7, DOK1, DOK5, DPYSL3, DRC9, DSTYK, DTHD1, DTNB, DTNBP1, DTWD2, DUSP10, DUSP16, DUSP6, DYNC1LI2, DYNLL1, DYNLRB2, DYRK1A, E2F7, ECHDC1, ECHDC3, EDEM3, EDNRB, EEA1, EEF1A1, EEF1E1, EEFSEC, EEIG1, EFCAB5, EFNA5, EGLN3, EID1, EIF2B2, EIF3E, EIF5B, ELOVL5, ENAH, ENC1, ENKUR, ENOPH1, EOMES, EPB41, EPHA7, EPS15, EPS8, EQTN, ERBB3, ERC1, ERP27, ERRFI1, ESRP1, ESRRG, ETNK1, ETS1, ETV1, ETV5, EVA1C, EXOC2, EXOSC10, EXTL3, FABP5, FABP7, FAHD2A, FAM117B, FAM133B, FAM161A, FAM20A, FAM20B, FAM222B, FAM228A, FAM25A, FAM3C, FAM53B, FAM76B, FAM91A1, FAR2, FARP2, FARSB, FAT2, FAT3, FAXC, FAXDC2, FBH1, FBXL4, FBXO11, FBXO16, FBXO32, FBXO7, FCGR2A, FCRLA, FDFT1, FERD3L, FEZ1, FGD4, FGF1, FGFBP2, FGL1, FHIT, FHL2, FIG4, FIS1, FKBP1A, FMN1, FNBP1, FNTA, FOXC1, FOXN2, FOXN3, FOXP1, FREM2, FRG1, FRMD5, FRMD6, FRYL, FSCB, FSD1L, FSHR, FSTL1, FTMT, FYN, GAB1, GAB2, GABRG3, GADD45A, GALC, GALK2, GAS1, GAS2L3, GAS7, GCNT2, GDAP2, GDPD4, GEMIN6, GFOD1, GFPT1, GFRA3, GJA3, GJC1, GJC3, GLIS3, GMPR, GNA14, GNG2, GNRH1, GPAT4, GPBP1, GPCPD1, GPHN, GPM6B, GPR37, GRAMD2B, GRB10, GRB14, GRIK2, GRM1, GSDMC, GSG1, GSK3B, GSN, GSTA3, GSTA4, GSTO1, GTF2F2, GYG2, H2AJ, H2BC15, H3C6, HAAO, HABP4, HACL2, HADH, HAUS6, HBP1, HBS1L, HDAC8, HDGFL1, HES1, HIBADH, HIVEP2, HMCN1, HMGA2, HMGCR, HNMT, HP1BP3, HPS1, HPS5, HSP90AA1, HSPA9, HYDIN, IAH1, IBTK, ID2, ID4, IER3, IER5, IER5L, IFI16, IFIT2, IFT81, IFT88, IGFBP3, IGSF11, IGSF6, IL16, IL17D, IL1RAP, IL6, ILKAP, IMMP2L, INCENP, INPP4B, INPP5F, INSC, INTS13, IP6K2, IPO5, IPO8, IQGAP1, IRF2BPL, IRF4, IRS2, IRX6, ISG20, ISX, ITGAM, JARID2, KANK1, KAT2B, KATNIP, KBTBD3, KCMF1, KCNAB2, KCNC2, KCNIP2, KCNS1, KCNS3, KCNU1, KCNV2, KCTD12, KCTD14, KCTD3, KDM4C, KDM5D, KDR, KHDRBS3, KIAA1328, KIAA2013, KIF21A, KIF23, KIF3C, KIF6, KIRREL1, KIT, KLF12, KLF4, KLF5, KLF7, KLF9, KLHL14, KLHL24, KLHL25, KLHL28, KLHL29, KLHL31, KLHL38, KRR1, LAMA4, LAMC1, LAPTM5, LARGE1, LASP1, LDLRAD1, LDLRAD3, LEKR1, LGALS3, LHFPL2, LIMD1, LIMK2, LIMS1, LITAF, LMOD3, LNX2, LONP2, LOXL4, LPGAT1, LPL, LPP, LRATD2, LRCH1, LRMDA, LRP2BP, LRPAP1, LRRC30, LRRFIP2, LRTM2, LSM14A, LSM3, LYPD5, LYRM2, LYRM9, LYST, LYZL1, MACF1, MACROD2, MAGEB2, MAP2K2, MAP4, MAP4K4, MAPK1, MAPRE2, MARCKS, MBL2, MBNL1, MBNL2, MBOAT1, MBP, MC3R, MCC, MCHR1, MDFIC, MDGA2, MEAK7, MED15, MED27, MEF2A, MEF2C, MFAP3L, MFSD6, MGST2, MIA, MICU1, MINAR1, MINPP1, MITF, MKRN1, MMACHC, MMP17, MMP20, MMP7, MMP8, MOCS2, MOGAT1, MOK, MORC3, MOSPD2, MRAP, MREG, MS4A13, MS4A2, MSGN1, MSH6, MSI2, MSN, MSRB2, MTCH2, MTHFD1L, MTHFS, MTMR11, MTURN, MUC15, MUTYH, MXI1, MYLIP, MYO10, MYO16, MYO18B, MYO1E, MYO3B, MYRIP, MYSM1, NAALADL2, NABP1, NANS, NARS2, NAV2, NBL1, NCAM1, NCF2, NDE1, NDUFB4, NEDD4L, NEDD9, NEFL, NEK2, NEK7, NEK9, NELFCD, NEU3, NFIA, NHLRC1, NHSL1, NID1, NKAIN3, NLGN1, NLK, NME1-NME2, NOTCH2, NPAS3, NPIPA8, NQO1, NR1D2, NRG3, NRP2, NRSN1, NSG1, NSMAF, NSMCE2, NT5DC3, NTM, OR4B1, OR5AU1, OR7A10, OR9G9, OSBPL9, OTUD7B, P2RX7, P2RY1, P2RY6, PACSIN2, PADI2, PAG1, PAK2, PALMD, PANX1, PARD3, PARL, PARVA, PCBP1, PCDH7, PCDHGC5, PCMT1, PDE4B, PDE4D, PDE4DIP, PDGFC, PDLIM3, PDSS2, PDZRN3, PEG10, PEPD, PEX26, PEX5L, PFKFB3, PFN2, PGCKA1, PGK1, PGM1, PGPEP1L, PGRMC2, PHACTR4, PHC2, PHLDA1, PHLPP1, PICALM, PIK3CB, PIK3CG, PIK3R4, PKD1L1, PKHD1, PKIB, PKNOX2, PLA2G4A, PLAT, PLD1, PLEKHA2, PLEKHA5, PLEKHB1, PLEKHB2, PLEKHF2, PLEKHG7, PLEKHH1, PLP1, PLSCR5, PLXNC1, PMP2, POLR2M, POMT2, POPDC3, POU3F2, POU6F2, PP2D1, PPARGC1A, PPFIBP1, PPFIBP2, PPP1R21, PPP1R2B, PPP1R3A, PPP2R2B, PPP2R5A, PPP3CB, PPP4R1, PPP4R2, PRDM2, PREP, PREX1, PRIM2, PRKAR1A, PRKCB, PRKCE, PRMT2, PROM1, PRPF18, PRR11, PRR16, PRR5L, PRRC1, PRRG4, PRSS23, PRUNE2, PSAP, PSMA5, PTDSS1, PTEN, PTPN1, PTPN13, PTPRA, PTPRD, PTPRG, PTPRJ, PTPRM, PTPRZ1, PTX3, PUM2, PUM3, PXDC1, PXK, QDPR, QKI, QPCT, QTRT2, RAB38, RAB5B, RABGAP1L, RAD1, RAD54B, RANBP9, RAP1GAP, RAP2B, RAPGEF1, RAPGEF2, RAPGEF5, RAPGEF6, RAPH1, RARB, RARRES1, RASA2, RASGRP3, RASSF10, RBFOX1, RBM43, RBM7, RBMS3, RBMXL1, RBPJ, RCAN1, RCBTB1, RDH11, RDX, RERE, RETREG1, RFPL2, RFTN2, RFX4, RGMB, RGS20, RHOBTB3, RHOJ, RHOQ, RIC8B, RIMS2, RIOX1, RIPK2, RNASE3, RND3, RNF13, RNF144A, RNF144B, RNF8, RNLS, ROBO1, ROBO2, ROPN1, RPA1, RPL41, RPP14, RPS10, RPS6KA2, RPS6KA3, RPS6KC1, RREB1, RRP8, RSU1, RTN4, RTTN, RUMY3, RXRG, SAE1, SAMD13, SAMD4A, SAMHD1, SASH1, SAT1, SC5D, SCARB1, SCARB2, SCCPDH, SCFD2, SCG2, SCG5, SCGN, SCML4, SDCBP, SDHAF3, SEC11C, SEC22B, SEC63, SEM1, SEMA3C, SEMA6A, SEMA6D, SERINC5, SERPINE2, SESN3, SETD4, SETX, SGCD, SGK1, SGK3, SGTB, SH2B2, SHOC1, SHQ1, SHROOM1, SHTN1, SIM2, SIPA1L2, SIRPA, SKIC8, SKOR1, SKP1, SLAMF1, SLC10A1, SLC14A2, SLC17A6, SLC1A2, SLC1A4, SLC22A16, SLC23A2, SLC24A2, SLC24A5, SLC25A13, SLC27A1, SLC2A8, SLC31A1, SLC37A3, SLC38A11, SLC39A11, SLC45A2, SLC46A2, SLC49A4, SLC4A7, SLC6A17, SLC7A2, SLC9C1, SLCO2B1, SLIT2, SMAD9, SMIM29, SMURF1, SNAI2, SNTB1, SNX10, SNX18, SNX30, SORBS1, SORBS2, SORCS1, SOX5, SOX6, SPARC, SPATA13, SPATA6, SPATS2L, SPECC1, SPINK8, SPMAP2L, SPMIP2, SPMIP5, SPOCK1, SPOCK2, SPPL3, SPRED1, SPTBN1, SPTSSA, SRGAP1, SRPK2, SRRD, SSH1, SSH2, SSMEM1, SSU72, SSX2IP, ST3GAL4, ST3GAL5, ST3GAL6, ST6GAL1, ST6GALNAC2, ST6GALNAC3, ST6GALNAC5, ST8SIA6, STAM, STARD13, STIM2, STK32B, STK39, STMN1, STRA8, STX18, STX6, STX7, STXBP1, STXBP5, STXBP6, SUCLG1, SUGCT, SVIP, SYNE2, SYT14, SYTL2, TACC1, TAF4B, TANC1, TAOK3, TBC1D16, TBC1D22A, TBL1XR1, TBX2, TBX22, TCF7L2, TCFL5, TEAD1, TECRL, TEKT3, TENT5A, TES, TEX14, TEX26, TEX47, TFAP2C, TGFBR1, TGFBR2, TGFBR3, TGFBRAP1, THAP2, THBS2, THOC1, TIAM1, TIAM2, TIMP3, TJP2, TLE1, TLNRD1, TM4SF20, TMC1, TMC3, TMCC2, TMED10, TMED8, TMEM128, TMEM135, TMEM139, TMEM161B, TMEM17, TMEM178B, TMEM181, TMEM215, TMEM242, TMEM247, TMEM26, TMEM38B, TMEM64, TMEM67, TMPRSS5, TMTC2, TMX4, TNFAIP3, TNFRSF19, TNIK, TNKS, TNNT2, TNP1, TNS3, TOM1L1, TOM1L2, TOP2B, TPD52, TRAF3IP2, TRAF4, TRAK1, TRH, TRIB1, TRIB2, TRIM2, TRIM51, TRIM9, TRIO, TRMT11, TRNP1, TRUB1, TSN, TSPYL5, TTC23, TTLL4, TUBG1, TULP4, TYMS, TYR, TYRP1, TYW2, UBAC2, UBASH3B, UBE2H, UBL3, UBQLN1, UGT2B10, URI1, USH2A, USP34, USP44, USP6NL, UTP20, UTP25, UTRN, UVRAG, VAPA, VASP, VAV3, VCF1, VDAC1, VGLL3, VGLL4, VPS53, VRK2, VWA3A, WBP1L, WDR1, WDR3, WDR72, WIPF3, WLS, WT1, WWP1, WWP2, WWTR1, XRCC5, YAP1, ZBTB17, ZBTB18, ZBTB2, ZBTB20, ZBTB24, ZBTB3, ZC3H12C, ZC3H7A, ZC3H7B, ZCCHC10, ZCCHC9, ZFAT, ZFP36L1, ZFPM2, ZFYVE1, ZFYVE16, ZHX2, ZKSCAN1, ZMYND11, ZNF197, ZNF280B, ZNF362, ZNF366, ZNF439, ZNF518B, ZNF536, ZNF608, ZNF622, ZNF644, ZNF697, ZNF704, ZNF717, ZNF827, ZZZ3

Column: elife06857s001.xls-MITF_partners_SNF-MITF_partners
Caption: almost no proteins were detected in immunoprecipitations from untagged 501Mel cells (Figure 1B and **Supplementary file 1**)  Related to Figure 1. Mass spectrometry identification of MITF partners. Excel table showing the data from the mass spectrometry analysis. Page 1 shows a summary of the number of peptides and proteins identified in the two experiments in the soluble nuclear and chromatin associated fractions. Page 2 lists the proteins identified uniquely in the F-H-MITF immunoprecipitates from the soluble nuclear fraction along with the number of peptides for each protein. Page 3 lists the proteins identified uniquely in the F-H-MITF immunoprecipitates from the chromatin-associated fraction along with the number of peptides for each protein.DOI: http://dx.doi.org/10.7554/eLife.06857.019
Genes (305): AATF, ABCF2, ACSL1, ACSL5, ACTA1, ADAR, AKAP8, AKAP8L, ANAPC7, ANKRD44, AP1B1, AP3D1, API5, ARCN1, ARHGEF2, ARMC8, ATM, ATP5F1A, BAG2, BTAF1, CAPZA1, CAPZB, CBX4, CCAR2, CCT3, CHD2, CHD4, CHD7, CHD8, CLNS1A, COPA, COPB1, COPB2, COPG1, COPG2, CPSF1, CSE1L, CTAG1A, CTNNB1, DDB1, DDX1, DDX17, DDX20, DDX21, DDX39A, DDX3X, DDX5, DHX15, DHX9, DNAJA1, DNAJC10, DNM2, DYNC1H1, EEF1A1, EEF1A2, EEF2, EFTUD2, EIF2B4, EIF3A, EIF3CL, EIF3D, EIF3L, EIF4A1, EPS8, EWSR1, EXOSC10, FARP2, FLII, FMR1, FNBP1L, FUBP3, FXR1, GCN1, GEMIN4, GIGYF2, GNL2, GNL3, GSN, GTF3C1, GTF3C2, GTF3C3, GTF3C4, GTPBP4, HADHA, HERC2, HNRNPA3, HNRNPF, HNRNPH1, HNRNPK, HNRNPL, HNRNPLL, HNRNPM, HNRNPR, HNRNPU, HNRNPUL1, HSP90AA1, HSP90AB1, HSP90B1, HSPA1L, HSPA4, HSPA5, HSPA9, HSPD1, HSPH1, ILF2, INTS7, INTS8, IPO5, IQGAP1, JAK1, KHDRBS1, KPNA1, KPNA2, KPNA4, KPNB1, LAS1L, LRPPRC, MAEA, MAP1B, MAP7D1, MAPK1, MATR3, MCM3, MCM5, MCM7, MDN1, MITF, MKI67, MSH2, MSH6, MTOR, MTREX, MYBBP1A, MYO1A, MYO1B, MYO9B, NDN, NELFCD, NES, NEURL4, NOC2L, NOC4L, NOL11, NOP14, NOP56, NOP58, NOP9, NPM1, NSUN2, NUCLEOLIN, NUMA1, NUP153, NUP155, NUP50, PARP1, PBRM1, PCBP1, PCBP2, PDCD11, PDS5A, PELP1, PES1, PHC3, PHGDH, PLEKHA5, PLK1, PML, POLR1A, POLR2B, POP1, PPP2R1A, PRKAA1, PRKDC, PRPF31, PRPF6, PRPF8, PRPH, PSMC2, PSMC3, PSMD1, PSMD2, PSMD3, PTBP1, RAB38, RACK1, RANBP10, RANBP2, RANBP6, RANBP9, RANGAP1, RBM14, RBM15, RBM39, RFC1, RFC2, RFC4, RFC5, RICTOR, RIOK1, RMP64, RPL11, RPL14, RPL18, RPL3, RPL38, RPL4, RPL6, RPL7, RPL8, RPLP0, RPLP2, RPRD2, RPS2, RPS25, RPS4X, RPS8, RPS9, RRP12, RSL1D1, RUVBL1, RUVBL2, SAMD4B, SEC16A, SENP5, SF3A1, SF3A3, SF3B1, SF3B2, SFPQ, SLFN5, SLTM, SMARCA4, SMARCA5, SMARCC2, SMC1A, SMC3, SMN2, SNRNP200, SPEN, SRBD1, SRP68, SRP72, SSBP1, STAG2, STRBP, SUGP2, SYMPK, SYNCRIP, TCERG1, TCP1, TEX10, TFE3, TFEB, TFEC, TMOD3, TMPO, TNPO1, TNPO3, TOP1, TOP2A, TOP2B, TRIM28, TRIM32, TRIM54, TRIP12, TRIP13, TRMT2A, TTF2, TUBA1A, TUBA4A, TUBA4B, TUBB1, TUBB2A, TUBB3, TUBB4B, TUBGCP3, TUFM, UBC, UBR4, UBR5, UFL1, USO1, USP11, USP15, USP4, USP7, USP9X, VARS1, VPS18, VPS35, WDR18, WDR26, WDR77, XPO1, XPO5, XRCC5, XRCC6, XRN2, YWHAE, ZC3H11A, ZCCHC8, ZNF148, ZNF281, ZNF644, ZNRD2

Column: elife06857s001.xls-MITF_partners_CAF-MITF_partners
Genes (326): AATF, ABCF2, ACSL4, ACTA1, ACTL6A, ACTN1, ADAR, ADNP, AHCTF1, AKAP8, AKAP8L, ALDH1B1, ANXA1, ARID5B, ATAD2, ATP1A1, ATP1A2, ATP1B3, ATP2A2, ATP5F1C, ATP5PO, BAG2, BAZ1B, BCAP31, BNC2, BPTF, BRCA2, C1QBP, CBX1, CBX3, CCAR2, CCT3, CCT6A, CEBPB, CENPB, CHAF1B, CHD4, CHD6, CHD7, CLPX, CLTC, CLTCL1, COPA, CTAG1A, CTNNB1, CTSB, CUX1, DAP3, DBN1, DDB1, DDOST, DDX17, DDX21, DDX23, DDX27, DDX39A, DHX15, DNAJA1, DNAJA2, DNAJB11, DNAJB6, EFTUD2, EHMT2, EIF3A, EIF3D, EIF3L, EIF3M, EIF4A1, EP400, ERAL1, FASTKD2, FASTKD5, FBLL1, GATAD2B, GNAL, GNL2, GNL3, GTF3C1, GTF3C4, GTF3C5, GTPBP4, HACD3, HADHB, HASPIN, HDAC1, HDAC2, HEATR1, HNRNPF, HNRNPL, HNRNPM, HNRNPUL2, HSP90AB1, HSPA1A, HSPA1L, HSPB1, HSPH1, HYOU1, IDH3A, IDH3B, IGF2BP2, IGF2BP3, ILF3, INTS12, KDM1A, KHDRBS1, KIF18B, KIF20A, KIF23, KNL1, KPNA2, KPNA4, KPNB1, LAS1L, LGALS3BP, LIG3, LMNB1, LRRC59, MAGEC1, MAP7D1, MATR3, MCM3, MCM5, MCM7, MDN1, MITF, MRE11, MRPL23, MRPS27, MSH6, MTA1, MTA2, MYL6, MYO1B, MYO9B, NAT10, NCOR1, NDUFS1, NDUFS3, NFYC, NOC4L, NOL9, NOP14, NOP2, NOP56, NOP58, NUMA1, ORC1, PARP1, PBRM1, PCBP1, PCBP2, PELP1, PES1, PHB1, PHB2, PLEKHA5, PLEKHO2, PLK1, PML, POLR2A, POLR2B, PRAME, PRKDC, PRPF19, PRPF6, PRR14L, PSMC2, PSMC3, PSMC5, PSMD1, PSMD11, PSMD12, PTBP1, PTCD1, PUM3, RAB10, RAB32, RAB38, RAB7A, RACK1, RAD51, RALY, RALYL, RANBP2, RAP1B, RBBP4, RBM39, RBMXL2, RCN2, REV3L, RFC1, RFC2, RFC4, RFC5, RFX1, RPL11, RPL12, RPL13, RPL13A, RPL14, RPL15, RPL18A, RPL19, RPL23, RPL24, RPL27A, RPL3, RPL31, RPL35, RPL38, RPL4, RPL6, RPL7, RPL7A, RPL8, RPL9, RPLP0, RPLP1, RPN1, RPN2, RPS11, RPS13, RPS14, RPS15A, RPS16, RPS17, RPS18, RPS19, RPS2, RPS20, RPS23, RPS24, RPS25, RPS27, RPS3, RPS3A, RPS4X, RPS6, RPS7, RPS8, RPS9, RRS1, RSL1D1, RUNX3, RUVBL1, RUVBL2, SATB1, SEC22B, SETX, SGO2, SLC25A13, SLC25A3, SLC25A6, SLFN5, SMARCA1, SMARCA4, SMARCA5, SMARCC2, SMARCD2, SMC1A, SMC3, SND1, SNRNP200, SON, SOX10, SPEN, SRSF10, SSRP1, SSX2B, STT3A, STX7, SUPT16H, SYNCRIP, TARDBP, TBL3, TCERG1, TCF7, TCF7L2, TEX10, TFAM, TFE3, TFEB, TFEC, TIMELESS, TIMM50, TMEM109, TMEM33, TOP2A, TOP2B, TRIM24, TRIM27, TRIM28, TRIM33, TRIM63, TRMT10C, TRRAP, TUBA1A, TUBA4A, TUBA4B, TUBB, TUBB1, TUBB2A, TUBB3, TUBB4B, UBC, USP11, UTP14A, UTP4, VDAC1, VDAC2, VDAC3, VTN, WDR3, WDR36, WDR43, XRCC5, XRCC6, ZBTB20, ZBTB38, ZC3H11A, ZEB2, ZMYND8, ZNF281, ZNF609, ZNF644, ZNF687

Column: elife06857s005.xlsx-Feuil1-RTqPCR
Caption: Primers for RT-qPCR and ChIP-qPCR were designed using Primer 3 and are listed in **Supplementary file 5**  Excel spread sheet of primer sequences used for RT-qPCR and ChIP-qPCR.DOI: http://dx.doi.org/10.7554/eLife.06857.023
Genes (29): BCL2, BIRC7, CCL2, CCN1, CCN2, CDK2, CENPO, CXCL8, DCT, EDNRB, FRMD4B, GPC6, GRM5, LIG1, MITF, MLANA, NUF2, PMEL, PRM1, SERPINE1, SHC4, SLC5A4, SOX6, SPC25, TERT, TRPM1, TYR, TYRP1, USP11
